Source: Rummagene, which extracts columns of genes from supplementary tables. Genes are given as human symbols even where the study used another organism, and not in the table's order.

Genes (443): ABCC6 ABLIM1 ACVR1C ADAMTS4 ADM AEBP1 AIM2 AK8 ANK3 ANKK1 ANKLE1 ANKRD18A ANKRD18B ANKRD22 ANKRD34B ANKRD36 ANKRD53 ANO9 APBA2 APMAP AQP3 ARL11 ATG9B BACH2 BANK1 BCAT1 BCL11B BCL7A BHLHE41 BICD1 BICDL1 BIN1 BLK BLNK BMP2 BMX C10orf95 C12orf42 C20orf141 CA4 CABYR CACNA1E CACNA1I CADM4 CAMK4 CAMKK1 CAMKK2 CAPN14 CARMIL2 CATSPER2 CAVIN4 CBLB CCDC122 CCDC13 CCDC152 CCDC30 CCR7 CD19 CD22 CD27 CD36 CD3D CD3E CD3G CD40LG CD5 CD6 CD79A CD79B CD8A CD8B CDC25B CDK5R1 CEP68 CEP70 CFAP58 CITED4 CKAP4 CLEC3B CLEC4D CLEC4E CLGN CNKSR1 CNTNAP2 COBLL1 COL25A1 COL4A4 CPNE5 CR1L CRIP2 CRIP3 CXCL1 CXCR3 CYP27A1 CYP4F2 CYP4F3 D2HGDH DACH1 DCHS1 DDX11 DGKA DIS3L2 DNAAF4 DNAH14 DNAI1 DNAI4 DNHD1 DOCK9 DOK4 DPP4 DPY19L3 DRC1 DRC12 DTX1 DUXA E2F5 EEIG1 EFHC1 EGFL8 ELL3 ELOVL3 ELOVL4 ENTPD2 EPAS1 EPHA4 EPHX2 ERVMER34-1 ETS1 EVL EXD2 F12 F5 FA2H FAAH2 FAM124B FAM151B FAM153A FAM177B FAM241B FBXL22 FBXO15 FCER2 FCMR FCRL1 FCRL2 FCRL3 FCRLA FFAR3 FGF9 FKBP9 FLT3LG FNDC11 FNIP1 FOXD4 FOXJ1 FPGT FXYD2 GADD45G GALNT14 GCA GCSAM GNG3 GOLGA6L10 GOLGA6L9 GOLGA8A GPA33 GPM6B GPR141 GPR183 GPR27 GPR34 GPRASP1 GPX7 GRM4 GSTM1 GSTM2 GTF2IRD1 HAP1 HAPLN3 HID1 HIP1 HIP1R HLA-DOB HLA-DRB5 HSD17B6 HSPB1 HYDIN ICE2 ICOS ICOSLG IFITM10 IFT140 IGFBP3 IGLL1 IGLL5 IL11RA IL1R1 IL1R2 IL32 IL36R IL7R INSC IQCE IQCF3 IRAK3 IRF4 ITGA3 ITK ITPK1 ITPR3 JAG1 JPH4 KAZALD1 KCNG1 KCNJ15 KCTD7 KHDRBS2 KIAA0319 KIF27 KIF3C KIF5C KLRG1 LBH LCTL LDLRAP1 LEF1 LILRA6 LILRB4 LIPN LMF1 LMO7 LMTK1 LMTK2 LMTK3 LPAR5 LRMDA LRRC4 LRRC56 LRRN1 LRRN3 LSAMP LSR LTBP3 LTK LY6K LY9 MAGED4B MAL MAML3 MAP3K9 MAP4K1 MCC MCTP1 METAP1D MGAM MGST2 MICAL3 MLLT6 MME MMP24 MMP9 MPP7 MPZL2 MRNIP MS4A1 MTARC1 MYEF2 MYO7A NACC2 NECTIN1 NEIL1 NELL2 NFIL3 NIBAN3 NLN NLRP7 NPAS2 NPIPB15 NQO2 NR3C2 NR6A1 NRG1 NT5E NXPH4 ODAD3 OPLAH OR2T4 OSBPL1A OSM OVGP1 OXER1 P2RX5 PADI4 PALLD PALM2AKAP2 PANX2 PAX6 PCED1B PCNX2 PCSK7 PDE7A PDGFB PDZD8 PHKA1 PIGL PIK3C2B PKIG PLCG1 PLD1 PLD4 PLEKHB1 PLEKHG1 PLK1 PLPP3 PLPP5 PLPP7 PLXNA3 PMEPA1 POGLUT2 POU2AF1 POU6F1 PPFIBP1 PRKAR1B PROC PROK2 PRR22 PTPRCAP PTPRN2 QPCT RAB20 RAI2 RASGRP3 RGCC RHOH RLN1 RNF217 ROPN1L RPH3AL RSPO3 S100P S1PR1 S1PR3 SAMD10 SAPCD2 SCN5A SEMG1 SEPTIN1 SERPINF1 SFXN2 SH2D3A SH2D4B SHISAL2A SHOX2 SIGLEC6 SIK1 SIPA1L2 SIT1 SLC16A10 SLC1A3 SLC22A1 SLC22A4 SLC2A14 SLC2A3 SLC34A1 SLC35D4 SLC46A2 SLC60A1 SLC9B2 SLCO4C1 SMAD1 SMARCD3 SMPDL3A SNX25 SPDYE2 SPDYE8 SPIB SPINK2 SPNS2 SPOCK2 SPON1 SPR SPRR3 SPTAN1 ST3GAL6 ST6GALNAC3 STAC2 STEAP4 STMN3 SULT1B1 SYBU SYN2 TBC1D32 TBC1D4 TCF4 TCF7 TDRD9 TGM3 THEM4 TLE2 TMED8 TMEM170B TMEM190 TMEM204 TNFRSF13B TNFRSF13C TNFRSF25 TNNC1 TOP6BL TRABD2A TRIM50 TRIM54 TRPC1 TRPM6 TSHZ2 TSHZ3 TSPYL2 TTC24 TTC34 TTN TXNDC5 UBASH3A UGT8 UST VASH1 VEGFA VEGFB VSTM2B WDR86 WNT10A WNT16 WNT7A WNT7B ZBTB32 ZDHHC23 ZFYVE9 ZG16 ZNF154 ZNF500 ZNF503 ZNF514 ZNF584 ZNF697 ZSWIM5
Column: 41598_2025_10283_MOESM2_ESM.xlsx-Table_S3-Unnamed_4

Genes (8): ANK3 BIN1 CKAP4 DPP4 GPRASP1 HAP1 MYO7A RAB20
Column: 41598_2025_10283_MOESM2_ESM.xlsx-Table_S4-Table_S4_Evaluation_of_the_diagnostic_value_of_core_genes_-_ROC_analysis

Genes (21): BACH2 BIN1 CCR7 CD3D CD3E CD3G CD5 CD79A CD8A CD8B LDLRAP1 LRRN3 MAL NELL2 NT5E PLCG1 PRKAR1B SERPINF1 SIT1 STMN3 TMEM204
Column: 41598_2025_10283_MOESM2_ESM.xlsx-Table_S9-Table_S9_Association_of_BIN1_and_T_cell-related_genes

Paper: PMC12313857
